Paper: PMC11399365
Gene lists read by software from the paper's tables and supplementary files (Rummagene). Names were converted to human gene symbols, whatever the organism studied; row order is not kept.

Column: 13619_2024_200_MOESM1_ESM.pdf-0-qPCR_primer
Genes (16): CRIPTO DCX DPPA2 FOXG1 GAPDH GDF3 KLF4 LIN28A MAP2 NANOG NKX2-5 PAX6 POU5F1 SALL4 SOX2 TNNT2
